Paper: PMC6987186
Source: Rummagene, which extracts columns of genes from supplementary tables. Genes are given as human symbols even where the study used another organism, and not in the table's order.

Column: 41598_2020_Article_57880.nxml--Gene_ID
Caption: with nine reference combinations and applied the CIWIs framework to aggregate PCAdmix results (Figs. **2**)  Genes located within the top 5% CIWIs shared by three Central Italian white cattle breeds, based on BovineHD SNPChip data. See Supplementary Table S1 for the full list, and Table 1 for breed labelsROMPDIA5ADCY5HACD2CCDC14ROPN1CPNE4TMA7H2AFYNEUROG1CXCL14LARP4BDIP2CZMYND11PRNPPRNDSBF2SWAP70USP10CRISPLD2ZDHHC7KIAA0513FAM92BSERPINB7SERPINB2SERPINB10
Genes (26): ADCY5, CCDC14, CIBAR2, CPNE4, CRISPLD2, CXCL14, DIP2C, HACD2, KIAA0513, LARP4B, MACROH2A1, NEUROG1, PDIA5, PRND, PRNP, ROM1, ROPN1, SBF2, SERPINB10, SERPINB2, SERPINB7, SWAP70, TMA7, USP10, ZDHHC7, ZMYND11

Column: 41598_2020_57880_MOESM1_ESM.xlsx-Table_S1-Gene_ID
Caption: Italian white-cattle breeds within the top 5% of the genome-wide CIWI scores (Supplementary Table **S1**)  Supplementary Table
Genes (1488): AAK1, AATF, ABHD14A, ABHD14B, ABHD17A, ABHD2, ABHD6, ABT1, ACACA, ACADL, ACADVL, ACAP1, ACMSD, ACOX2, ACOXL, ACP3, ACSL3, ACSS3, ACTR1A, ACVR2A, ACY1, ADAM12, ADAM33, ADAMTS20, ADARB2, ADCY5, ADGRG5, ADI1, ADM, ADPRH, ADPRM, ADRA1D, ADRA2B, AFF4, AGTRAP, AHR, AK7, AKAP11, AKAP7, AKIP1, AKT2, ALAD, ALAS1, ALCAM, ALG9, ALKBH4, ALKBH5, ALLC, ALOX12, ALOX15, ALOX5AP, ALX1, AMBP, ANG, ANKRD10, ANPEP, ANTXR1, ANXA10, ANXA4, AP2B1, AP3S2, AP5S1, APEX1, ARFGAP3, ARG1, ARHGAP18, ARHGAP31, ARHGAP32, ARHGEF40, ARHGEF7, ARID5A, ARL2BP, ARL3, ARL6IP6, ARMH3, ARPIN, ARRB2, ARVCF, AS3MT, ASGR1, ASGR2, ASPH, ASPRV1, ATG2B, ATG4C, ATP1B3, ATP2B1, ATP2C2, ATP5PO, ATPAF2, ATR, ATRN, AVP, B4GALT4, B4GALT7, BAG2, BAP1, BBS9, BCCIP, BCHE, BCL2, BCL2L11, BCL6B, BDKRB1, BDKRB2, BEND5, BIN3, BMI1, BMP2, BORCS7, BRCA2, BRINP1, BRSK1, BSPRY, BTBD6, BTN1A1, BTNL9, BTRC, BUB1, C1QBP, C21orf140, C4BPA, C4BPB, C5, CACNA1D, CACNB2, CACNG6, CACNG7, CAMLG, CAMTA2, CAPN13, CAPN14, CAPZA2, CARMIL1, CARS2, CASR, CATSPER3, CAV1, CAV2, CBLB, CBR1, CBY2, CCAR2, CCDC102A, CCDC106, CCDC14, CCDC3, CCDC59, CCDC88A, CCDC93, CCER1, CCL14, CCL16, CCL17, CCL22, CCL24, CCL3, CCL4, CCN2, CCNB1IP1, CCNL1, CCNT2, CCPG1, CCT2, CCT6B, CD36, CD80, CD86, CDC16, CDC25B, CDC26, CDC42EP5, CDC45, CDH10, CDH20, CDHR2, CDK5RAP2, CDKAL1, CDKL3, CDKN1A, CDS2, CEP290, CEP295, CEP95, CFAP298, CFAP36, CFAP91, CHAMP1, CHCHD5, CHD8, CHGB, CHPF, CHRNB1, CHRNE, CIAO1, CIAPIN1, CIB1, CIBAR2, CILP, CIMAP1C, CISH, CLCN6, CLCNKA, CLDN1, CLDN10, CLDN5, CLDN7, CLEC10A, CLHC1, CLIC6, CLK4, CLN5, CLRN3, CMPK1, CNGB1, CNNM2, CNOT11, CNTF, CNTN1, CNTRL, COA5, COG3, COL23A1, COL27A1, COL4A1, COLEC11, COMMD4, COPS3, COQ9, COTL1, COX17, COX6B2, CPB2, CPM, CPNE2, CPNE4, CPNE5, CPS1, CPSF6, CPXM1, CREG2, CRIP1, CRISPLD2, CRLS1, CRYZL1, CSNK1G2, CSPG4, CSRP3, CSTA, CTDNEP1, CUEDC2, CUL3, CX3CL1, CXCL14, CXCL16, CXCL2, CXCL5, CXCL8, CXCR4, CYB561D2, CYB5R3, CYBC1, CYP17A1, CYP4A11, CYP4A22, CYP4X1, DARS1, DBN1, DBNDD2, DCAF1, DCDC2C, DCLK1, DCN, DCP1A, DDRGK1, DDX18, DDX41, DDX46, DDX5, DDX52, DENND2B, DENND4A, DENND5A, DERL2, DEUP1, DGCR6L, DGCR8, DHRS3, DHRS7B, DHX32, DHX33, DIP2C, DIS3L, DISP3, DLG4, DLL3, DNAAF3, DNAAF4, DNAJC13, DNAJC3, DNASE1L3, DNM3, DOCK1, DOK3, DOK4, DONSON, DPCD, DPP10, DPP8, DPYSL3, DRAXIN, DRC3, DRC7, DRG2, DTX2, DTX3L, DUSP14, DUSP2, DUSP6, DUSP7, DVL2, DYRK1B, DYRK3, DZIP1, E2F8, EAF2, EBF1, EBF4, EDRF1, EFEMP1, EFHC1, EFL1, EHD3, EID2, EIF2D, EIF5A, EIPR1, ELOVL3, ENO3, ENPP1, ENPP3, EPHA2, EPHA4, EPN1, EPS8L1, EPYC, ERC2, ERCC5, ERO1A, ESD, ESS2, ETFA, ETS1, ETV3, ETV3L, EVA1C, EYA2, EYA4, F12, FAHD2A, FAM107A, FAM111B, FAM120A, FAM162A, FAM193B, FAM3D, FANCI, FANK1, FARSB, FASLG, FASTKD1, FBL, FBXL15, FBXL3, FBXO2, FBXO21, FBXO40, FBXO44, FBXO5, FBXO6, FBXW2, FBXW4, FCAMR, FCAR, FCMR, FEM1B, FERMT1, FES, FGF1, FGF11, FGF8, FGFR4, FIZ1, FKBP15, FKBP6, FKBP9, FLCN, FLI1, FLII, FLNB, FMNL2, FMO1, FMO2, FMO3, FMO4, FN3K, FN3KRP, FNDC8, FOXI2, FRS2, FRY, FSTL1, FSTL4, FURIN, GABARAP, GABBR1, GABRB3, GALNT13, GALNT14, GAN, GAP43, GART, GAS7, GBP4, GBP5, GBP6, GDF9, GDPGP1, GFM1, GFPT1, GID4, GIMAP4, GIMAP7, GIMAP8, GINS2, GK5, GLT8D1, GLYAT, GLYATL2, GLYCTK, GMCL1, GMFG, GMPPA, GNAI1, GNAI2, GNB1L, GNL1, GNL3, GOLGB1, GOLIM4, GPALPP1, GPAT2, GPCPD1, GPNMB, GPR137C, GPR156, GPR171, GPR62, GPR87, GPRIN1, GPS2, GRIA1, GRK6, GRK7, GRM2, GRXCR2, GSKIP, GSN, GTF2F2, GTF2H1, GTF2I, GTF2IRD1, GTF3C1, GTPBP4, H1-1, H1-2, H1-3, H1-4, H2AC11, H2AC14, H2AC17, H2AC6, H2BC1, H2BC11, H2BC13, H2BC14, H2BC15, H2BC21, H2BC3, H2BC5, H3C11, H3C3, H3C8, H4C4, HACD2, HACD3, HACE1, HAO1, HCLS1, HDDC3, HDHD3, HEATR6, HEG1, HEMK1, HEPHL1, HERPUD1, HEXD, HFE, HGD, HIP1, HK3, HMG20A, HMGB1, HMGN4, HNF1B, HNRNPAB, HNRNPC, HPS5, HPS6, HRK, HSDL2, HSPA12B, HSPA4, HSPB1, HSPB7, HSPBAP1, HSPBP1, HSPH1, HTR2A, HYAL1, HYAL2, HYCC1, IDH2, IDH3B, IDI1, IFNAR1, IFNAR2, IFNG, IFNGR2, IFRD2, IGDCC4, IGSF10, IGSF11, IKBKE, IL10, IL10RB, IL12B, IL17A, IL17F, IL20, IL21R, IL22, IL4R, IL6, ILDR1, IMP3, ING1, INHA, INIP, INPP4A, INSIG2, INSYN2A, INTS14, IPO7, IQCB1, IQCF1, IQCF2, IQCF5, IQCF6, ISL2, ISM1, ISOC2, ITGA11, ITGA8, ITGB5, ITIH1, ITIH3, ITIH4, ITPA, ITPRID2, ITPRIPL1, ITSN1, JADE2, KATNAL1, KATNB1, KBTBD13, KBTBD2, KBTBD6, KBTBD7, KCNAB1, KCNE1, KCNE2, KCNIP2, KCNJ1, KCNJ12, KCNJ3, KCNJ5, KCNK2, KCTD11, KCTD20, KCTD4, KCTD6, KDM8, KDSR, KERA, KHDRBS2, KIAA0513, KIAA1958, KIAA2013, KIF12, KIF1C, KIF7, KIR2DL5A, KITLG, KL, KLHL23, KLHL33, KLHL36, KLHL7, KMT5C, KPNA1, KPNA2, KSR2, KYAT3, L3MBTL3, LAMA2, LANCL1, LARP4B, LARS1, LCLAT1, LCP1, LCT, LCTL, LDHA, LDHC, LEAP2, LECT2, LENG8, LENG9, LGR5, LHX1, LIG3, LIN7A, LINGO1, LLGL1, LMAN2, LPXN, LRRC10, LRRC58, LRRC63, LRRC71, LRRC8B, LRRC8C, LRRC8D, LRRIQ1, LRRK2, LRRN4, LRWD1, LSMEM2, LUM, LXN, LYPD8, LYZ, LZTS3, MAB21L1, MACROH2A1, MAD2L1, MAD2L2, MAF, MAGEL2, MAL, MALL, MAN2A2, MAN2C1, MANF, MAP2, MAP2K1, MAP2K3, MAP3K19, MAP9, MAPK1, MAPKAPK3, MATN4, MAVS, MBD3, MCM3, MCM6, MCM8, MDFIC, MDGA1, MDH2, MDM2, MEAK7, MED11, MED13L, MED17, MED23, MED29, MED9, MEDAG, MEGF9, MESP2, MET, METTL13, METTL17, METTL3, METTL5, MFN2, MGAT1, MGAT4A, MGAT4C, MGAT5, MIER2, MIIP, MILR1, MINDY3, MINK1, MIS12, MIX23, MLF1, MNS1, MOG, MOGAT1, MOXD1, MPEG1, MRC1, MRPL16, MRPL3, MRPL40, MRPS26, MRPS5, MRPS6, MTFMT, MTHFR, MTIF2, MTMR9, MTRF1, MTRF1L, MUC13, MUSTN1, MXD1, MXD3, MYADM, MYCBP2, MYCT1, MYF5, MYF6, MYH1, MYH2, MYH3, MYH4, MYH8, MYL1, MYOC, MYRFL, N4BP2L1, N4BP2L2, N4BP3, NAA35, NANP, NARF, NAT14, NATD1, NAXD, NCAPH, NCOA3, NDFIP1, NDN, NDRG2, NDUFB4, NEBL, NEDD4, NEIL1, NEK4, NEURL3, NEURL4, NEUROG1, NFKB2, NFU1, NGRN, NHP2, NKAPL, NLE1, NLRC5, NLRP1, NLRP3, NLRP9, NOL11, NOLC1, NOP56, NPAS2, NPHP1, NPM3, NPPA, NPPB, NPRL2, NPY2R, NR1I2, NR3C1, NRIP3, NSD1, NSMCE1, NSUN2, NSUN5, NT5C3A, NT5DC2, NT5M, NTM, NTS, NUDT14, NUDT16, NUFIP1, NUP107, NUP42, NUP88, OBSL1, OGA, OLIG1, OOSP2, OPCML, OR10C1, OR10G2, OR10G3, OR10V1, OR11H4, OR11H6, OR11L1, OR12D2, OR12D3, OR14J1, OR2B11, OR2B6, OR2C3, OR2G2, OR2G3, OR2H1, OR2J3, OR2L13, OR2M4, OR2M5, OR2T1, OR2T11, OR2T12, OR2T2, OR2T33, OR2T4, OR2T6, OR2V1, OR2V2, OR2W1, OR2W3, OR2Y1, OR4A15, OR4A16, OR4C6, OR4D11, OR4D6, OR4D9, OR4E2, OR5A1, OR5AU1, OR5B2, OR5B3, OR5P3, OR5V1, OR6F1, OR6S1, OR6T1, ORAI2, OSBP, OSBPL11, OSGEP, OTOR, OXT, P2RY1, P2RY12, P2RY13, P2RY14, P3H2, PABPC1L, PACSIN2, PAF1, PALLD, PANK2, PANX1, PAPOLA, PAQR8, PARP14, PARP16, PARP2, PARP9, PATL1, PAX3, PAXBP1, PBRM1, PCBP1, PCBP4, PCDH20, PCED1A, PCNA, PCYOX1, PDCD7, PDE1A, PDHB, PDIA5, PDLIM2, PDLIM7, PDPN, PDS5B, PDZK1IP1, PEAK1, PELP1, PEMT, PEX11A, PEX12, PF4, PFKFB2, PFN1, PFN3, PHF19, PHF2, PHF23, PHF7, PHOSPHO2, PHYKPL, PI3, PIGC, PIGN, PIGR, PIGT, PINX1, PIP4P1, PITX1, PITX3, PKHD1, PLA1A, PLA2G4A, PLAC8L1, PLCB1, PLD2, PLD6, PLEKHG2, PLIN1, PLLP, PLOD1, PLPP2, PLS1, PLSCR3, PNP, PNPLA1, PNPT1, POC1A, POC1B, POGLUT1, POLDIP3, POLE3, POLG, POLG2, POLL, POLQ, POLR1H, POLR2A, POLR2C, POLR2J, POM121L2, POPDC2, POR, POSTN, POU4F3, PPBP, PPIG, PPIL2, PPP1R11, PPP1R1C, PPP2CA, PPP2R1A, PPP2R1B, PPP2R2B, PPP3CC, PPP4R3B, PPP6R1, PPRC1, PRC1, PRDM2, PRDM5, PRELID1, PRELID2, PRIM2, PRKCD, PRKCG, PRKRIP1, PRND, PRNP, PROKR2, PROM2, PROP1, PRPF4, PRPF40A, PRR3, PRR7, PRRC2C, PRSS16, PRTG, PSMB6, PSMC4, PSMD5, PSME3IP1, PSTPIP1, PTBP2, PTGER2, PTPN13, PTPN5, PTPN9, PTPRA, PTPRE, PTPRH, PTPRQ, PXK, PYGO1, R3HDM1, RAB14, RAB20, RAB23, RAB24, RAB27A, RAB2A, RAB2B, RAB3GAP1, RAB3IP, RAB40B, RABEP1, RABL3, RACK1, RAD51D, RAI1, RANBP1, RAP1B, RAP2A, RAP2B, RARRES1, RASA3, RASD1, RASL12, RASSF1, RASSF2, RASSF5, RASSF9, RBM15B, RBM27, RBPJL, RCAN1, RCCD1, RCN2, RDH13, RELCH, REPIN1, RETREG1, REXO1, RFC3, RFC5, RFFL, RFT1, RFX7, RGCC, RGS14, RGS17, RGS3, RHBDD2, RHCG, RIPOR2, RLBP1, RMND5B, RNASE1, RNASE10, RNASE11, RNASE13, RNASE4, RNASE6, RNASEH1, RNASEK, RNF145, RNF167, RNF183, RNF24, RNF7, RNFT2, ROPN1, RP9, RPAIN, RPE, RPGRIP1, RPL28, RPL29, RPL31, RPL4, RPP14, RPRM, RPS12, RPS16, RPS27A, RPS3A, RPS4Y1, RPS7, RRP7A, RRP9, RSL24D1, RSPH14, RSPRY1, RSRC1, RTN4, RUBCNL, SALL2, SAMD3, SAR1B, SAXO2, SBF2, SBK2, SCAMP4, SCGN, SCIMP, SCO1, SCUBE2, SDC4, SDF2L1, SDR42E1, SEC24A, SELENOV, SEMA3B, SEMA3C, SEMA3D, SEMA3G, SEMA5B, SERPINB10, SERPINB2, SERPINB4, SERPINB5, SERPINB6, SERPINB7, SERPINI2, SETD4, SFMBT1, SFMBT2, SFXN2, SGMS1, SGPP2, SH3BP5L, SH3D19, SH3RF2, SHLD1, SHROOM1, SI, SIGLEC1, SIK2, SIN3A, SKP1, SLC12A3, SLC12A8, SLC13A3, SLC16A11, SLC16A13, SLC17A1, SLC17A2, SLC17A3, SLC17A4, SLC18B1, SLC23A2, SLC24A1, SLC24A2, SLC25A11, SLC25A30, SLC25A48, SLC2A10, SLC2A12, SLC2A13, SLC2A4, SLC31A1, SLC31A2, SLC34A1, SLC35E3, SLC35G6, SLC39A12, SLC39A2, SLC46A2, SLC49A4, SLC4A11, SLC4A3, SLC51B, SLC5A9, SLC68A1, SLC71A2, SLFN11, SLITRK3, SLITRK6, SLPI, SMAD5, SMCO4, SMIM11, SMOX, SNAPC5, SNCB, SNRNP200, SNRNP27, SNRPB, SNRPB2, SNUPN, SNX30, SNX33, SNX4, SON, SORBS3, SOWAHA, SOX4, SPAG6, SPAG7, SPATA6, SPCS1, SPECC1L, SPEF1, SPEM1, SPG21, SPINT3, SPMAP2, SPRY4, SPTLC3, SPTY2D1, SRARP, SRD5A1, SREBF1, SRGAP2, SRSF3, SSB, SSC4D, SSR3, ST7, STAB1, STARD13, STARD7, STIL, STIMATE, STK11IP, STK32A, STK38, STK4, STOM, STX3, STX7, STXBP5L, STYXL1, SUFU, SUPT16H, SUPT5H, SUSD1, SWAP70, SYNJ1, SYNRG, SYS1, SYT5, TAAR1, TAAR2, TAAR5, TAAR6, TAAR8, TAAR9, TADA2A, TAF1D, TAL1, TANGO2, TASP1, TBC1D8, TBCD, TBPL1, TCERG1, TCF12, TCF21, TCF3, TCN1, TDRD3, TENT4A, TEP1, TES, TESC, TEX26, TEX264, TEX29, TEX36, TEX9, TFDP2, TFEC, TGFBI, TIA1, TICRR, TIMM50, TIPARP, TIPIN, TKT, TLL1, TLR4, TLR9, TM4SF5, TMA7, TMC2, TMED9, TMEM102, TMEM11, TMEM115, TMEM120A, TMEM121, TMEM127, TMEM150B, TMEM163, TMEM190, TMEM198, TMEM200A, TMEM220, TMEM230, TMEM236, TMEM253, TMEM255B, TMEM256, TMEM266, TMEM39A, TMEM41B, TMEM50B, TMEM86A, TMEM86B, TMEM9B, TMSB4X, TMTC3, TMX4, TNFRSF1B, TNFRSF8, TNFSF18, TNFSF4, TNK1, TNNC1, TNNI3, TNNT1, TNS1, TOM1L2, TOMM34, TOP3A, TOX4, TP53RK, TP63, TPPP2, TPRG1, TPT1, TRAF1, TRAM2, TRAPPC12, TRIM10, TRIM15, TRIM26, TRIM27, TRIM31, TRIM38, TRIM41, TRIM50, TRIM52, TRIM58, TRIM7, TRIM8, TRMT6, TRPC4, TRPC7, TSG101, TSPAN17, TSPAN3, TTC5, TTC9B, TTLL1, TTYH1, TUSC1, TUSC2, TWF2, TXNDC15, TXNDC16, TXNRD2, U2AF2, UBD, UBE2B, UBE2S, UBE3A, UBL3, UBLCP1, UBOX5, UBR3, UBXN4, UEVLD, UFD1, UGGT2, UIMC1, UMPS, UNC13C, UNC45A, UNC45B, UNC50, UNC5A, UNC80, UPF3A, UPK1B, UPK3B, UPK3BL1, UQCC5, UQCR11, UQCRQ, UROS, USP10, USP22, USP33, USPL1, VAMP4, VEPH1, VIP, VMO1, VNN1, VNN2, VPS13D, VPS16, VPS33B, VPS4B, VSIG10, VSTM1, VSTM5, VWC2L, WBP4, WDR31, WDR37, WDR45B, WDR82, WEE1, WFDC2, WFDC5, WSB2, XKR6, XRN1, YBX2, YEATS4, YOD1, YPEL1, YWHAG, ZAR1L, ZBTB4, ZC3H13, ZCCHC10, ZDHHC13, ZDHHC7, ZFAND3, ZFP3, ZFP36, ZKSCAN4, ZKSCAN8, ZMYND10, ZMYND11, ZMYND15, ZNF148, ZNF165, ZNF184, ZNF2, ZNF219, ZNF280D, ZNF322, ZNF326, ZNF346, ZNF350, ZNF354A, ZNF391, ZNF432, ZNF451, ZNF514, ZNF581, ZNF608, ZNF614, ZNF618, ZNF622, ZNF628, ZNF672, ZNF692, ZNF710, ZNF784, ZNF830, ZP3, ZRANB3, ZSCAN12, ZSCAN16, ZSCAN26, ZSCAN31, ZWILCH
